Paper: PMC8452187
Gene lists read by software from the paper's tables and supplementary files (Rummagene). Names were converted to human gene symbols, whatever the organism studied; row order is not kept.

Column: v1.xml-Table_4-Formulation
Genes (8): ATP5PF, F10, F2, F3, F5, F7, F8, F9
